Paper: PMC3712034
Gene lists read by software from the paper's tables and supplementary files (Rummagene). Names were converted to human gene symbols, whatever the organism studied; row order is not kept.

Column: supp_db12-1450_DB121450SupplementaryData.pdf-0-Gene
Caption: Supplementary Data
Genes (6): GAPDH, IL10, IL6, MMP9, MRC1, TNF
